Paper: PMC6451293
Gene lists read by software from the paper's tables and supplementary files (Rummagene). Names were converted to human gene symbols, whatever the organism studied; row order is not kept.

Column: 12885_2019_Article_5538.nxml--Gene_correlation
Caption: We first used bc-GenExMiner v**4**  Pairwise correlation analysis of m6A enzyme levels for clinical BC patientsMETTL14WTAPKIAA1429FTOALKBH5
Genes (5): ALKBH5 FTO METTL14 VIRMA WTAP

Column: 12885_2019_5538_MOESM1_ESM.docx-0-Assay
Caption: Applied Biosystems 7900HT Fast Real-Time PCR System (Invitrogen). Specific primers are in Additional file **1**  Figure S1. Forest plot of mRNA expression of m6A enzymes for metastasis relapse (MR)-free survival in all BC patients by meta-analysis according to the bc-GenExMiner v4.0 database. Figure S2. The prognostic value of mRNA level of m6A enzymes in BC patients (RFS in Kaplan-Meier plotter). Table S1. List of primers used in qRT-PCR assays. Table S2. Univariate Cox analysis of METTL3 for clinical survival of breast cancer patients (data from bc-GenExMiner v4.0). Table S3. Univariate Cox analysis of METTL14 for clinical survival of breast cancer patients (data from bc-GenExMiner v4.0). Table S4. Univariate Cox analysis of WTAP for clinical survival of breast cancer patients (data from bc-GenExMiner v4.0). Table S5. Univariate Cox analysis of FTO for clinical survival of breast cancer patients (data from bc-GenExMiner v4.0). Table S6. Univariate Cox analysis of ALKBH5 for clinical survival of breast cancer patients (data from bc-GenExMiner v4.0). Table S7. Univariate Cox analysis of the prognostic value of METTL3 in breast cancer by clinicopathological factors. Table S8. Univariate Cox analysis of the prognostic value of METTL14 in breast cancer by clinicopathological factors. Table S9. Univariate Cox analysis of the prognostic value of WTAP in breast cancer by clinicopathological factors. Table S10. Univariate Cox analysis of the prognostic value of FTO in breast cancer by clinicopathological factors. Table S11. Univariate Cox analysis of the prognostic value of ALKBH5 in breast cancer by clinicopathological factors. (DOCX 601 kb)
Genes (6): ALKBH5 FTO METTL14 METTL3 VIRMA WTAP
